Paper: PMC3736734
Gene lists read by software from the paper's tables and supplementary files (Rummagene). Names were converted to human gene symbols, whatever the organism studied; row order is not kept.

Column: v1.xml-TABLE_1-Chemokine_Receptor
Genes (11): ACKR3 CCR2 CCR5 CCR7 CCR9 CXCR1 CXCR2 CXCR3 CXCR4 CXCR5 CXCR6
